Paper: PMC10130418
Source: Rummagene, which extracts columns of genes from supplementary tables. Genes are given as human symbols even where the study used another organism, and not in the table's order.

Column: MCO2-4-e249.nxml--Unnamed_0
Caption: family in human, namely GSDMA/B/C/D/E and DFNB59. Mice lacked GSMDB, but expressed three GSDMA (GSDMA**1**)  The types of gasderminsGSDMAGSDMBGSDMCGSDMDGSDMEDFNB59
Genes (6): GSDMD, GSDMA, GSDME, GSDMC, PJVK, GSDMB
